Paper: PMC8142636
Gene lists read by software from the paper's tables and supplementary files (Rummagene). Names were converted to human gene symbols, whatever the organism studied; row order is not kept.

Column: 12967_2021_Article_2892.nxml--Gene
Caption: Typically, independent genetic variants with genome-wide significance (P < 5 × **1**)  Main characteristics of 11 selected plasma vitamin C genetic variantsRER1SLC23A3SLC23A1RGS14GSTA5FADS1SNRPFCHPT1AKT1MAFBCAS3
Genes (11): FADS1, MAF, AKT1, SLC23A3, BCAS3, SNRPF, RGS14, GSTA5, CHPT1, RER1, SLC23A1
